Source: Rummagene, which extracts columns of genes from supplementary tables. Genes are given as human symbols even where the study used another organism, and not in the table's order.

Genes (7): C2, C3, OR6A2, C4A, C6, C5, BRI3
Column: v1.xml-Table_3-Study-ID

Paper: PMC13723136
